Paper: PMC9841006
Gene lists read by software from the paper's tables and supplementary files (Rummagene). Names were converted to human gene symbols, whatever the organism studied; row order is not kept.

Column: 10142_2022_956_MOESM1_ESM.docx-0-genes
Caption: dataset, and 14 genes related to prognosis were finally obtained (p-value < 0.05, Table **S1**)  Supplementary file1 (DOCX 17 KB)
Genes (14): ISG20, CITED2, SLC2A3, CXCR4, DUSP1, ZFP36, ANXA2, PPP1R3C, PRDX5, DDIT4, CDKN1B, PPP1R15A, AKAP12, ANGPTL4
